Paper: PMC10150853
Source: Rummagene, which extracts columns of genes from supplementary tables. Genes are given as human symbols even where the study used another organism, and not in the table's order.

Column: cm9-136-767.nxml--Targets
Caption: AS events related to viral and bacterial infections. Relevant evidence is shown in Table **2**  Infectious disease-related splicing eventsMPPE1STAT1CCNT1HLA-1RUNX1E6 and E7MxATP53-i9IL-4IL-7IL-7RIL-12RβIL-32RAB8BHDAC7
Genes (9): CCNT1, HDAC7, IL4, IL7, MPPE1, MX1, RAB8B, RUNX1, STAT1
